Paper: PMC8648807
Gene lists read by software from the paper's tables and supplementary files (Rummagene). Names were converted to human gene symbols, whatever the organism studied; row order is not kept.

Column: main.nxml--Gene
Caption: related brain regions both in the discovery cohort and validation cohort were shown in **Table 2**  The association of obesity-related variants and regional brain volumesSSH2HHIPMMABSLC39A8HMGA2ABCG2CENPWHHIP-AS1PITPNM2CRHR1JADE2TRIM47NAGLUNECTIN2MLLT10GNA12H2BC7
Genes (16): ABCG2, CENPW, CRHR1, GNA12, H2BC7, HHIP, HMGA2, JADE2, MLLT10, MMAB, NAGLU, NECTIN2, PITPNM2, SLC39A8, SSH2, TRIM47
